Paper: PMC4992872
Gene lists read by software from the paper's tables and supplementary files (Rummagene). Names were converted to human gene symbols, whatever the organism studied; row order is not kept.

Column: srep31628-s2.xls-DataFile1-Hugo_Symbol
Caption: Supplementary Datasets
Genes (201): CD163 CLDN11 RAPGEF6 FMO1 ATM MEAK7 FBN1 CDAN1 ABCA13 IRF6 KCNQ3 ADAM23 U2AF1 FAT3 HSPG2 AKR1D1 C7 INHBA EPHA4 HIRA STYK1 SLC30A3 CDK12 PLPPR4 FAT1 PKLR CNTNAP2 LEPR PI15 ILRUN ITGB7 DDX3X SRGAP3 SMARCA4 RFX5 HTT MCTP2 CADM1 NTRK3 BRCA1 IGSF9 USP6 GABRG2 CNOT2 COG5 NF1 MTCL3 SCARF2 ARFGEF2 GABRA6 MGA PPA1 PDGFRA POLQ COL11A1 CATSPERT PTEN CTRC SEMA6A VPS13B NTRK2 PITRM1 STK39 BRCA2 CATSPERB CASD1 DNAH8 CEL C1orf146 ATP10D APIP SUGCT ZNF823 ANKRD11 NEK5 USH2A EZH2 CD180 CDH10 PHACTR1 PHF12 GPT2 SLITRK2 GNPDA2 BRAF KANSL1L NAV3 NEB FHOD1 SALL1 PAPPA2 NKIRAS2 TP53 GRM8 LZTR1 CDH11 MED12L SMAD4 LMO7 RALGAPB RPE LDB2 KCNIP4 NELL1 KRAS KCNH8 BEND6 GRIN2B MCM4 OR2T3 WNK1 GDAP1L1 POC1A FKBP4 PTPRD GRID1 CAND1 SLC24A3 SELENOK HTR4 HSPA9 REST TRNAU1AP MGAT4C NEXMIF CSMD3 RGS7 DIS3 COL22A1 ATRNL1 ZFHX4 TRAPPC8 HLA-DRB1 MAP3K1 DNAJB11 SI SH3PXD2B SNTG2 LRP1B HAX1 MLLT10 PRKRIP1 CDH12 DPYS DCHS1 MED1 TTC7B ADCY5 DNAH5 SLC2A13 KDR VWA8 CACHD1 PKNOX2 SRSF11 ALOX12B KDM4A BIRC6 OR2B2 CLSTN2 OR5L2 CTNNB1 ABCA6 SYNE2 KCNA6 RBM10 TP63 NUP205 ADAMTS12 DNAH1 EGFR ZNF25 PPP1R9A VAV3 THSD7A MYO3A FLT3 PKHD1L1 CLTC DDX27 SYNE1 SP4 PIAS3 KCNJ15 TDRD7 LRRC4C VKORC1L1 KRT17 HYCC1 VPS52 C2CD5 RIMS2 ZNF618 TRMT2B FAM135B HHIP OBSCN DOCK7 SLITRK3 COL5A1 PCDH15
